Paper: PMC10745743
Gene lists read by software from the paper's tables and supplementary files (Rummagene). Names were converted to human gene symbols, whatever the organism studied; row order is not kept.

Column: molecules-28-08120.nxml--Target_Name
Caption: top 10 unique targets based on the ‘Fit Value’ for AV25R are shown in **Table 3**  Top 10 unique biological targets of AV25R identified from pharmacophore screening of PharmaDB databaseFECHMAP11GSTP1FKB1ADHI1FAK2BAZ2BPPARGHSPA8CYP3A4
Genes (8): BAZ2B, CYP3A4, FECH, GSTP1, HSPA8, PPARG, PTK2B, TRAPPC14
